Paper: PMC5762798
Gene lists read by software from the paper's tables and supplementary files (Rummagene). Names were converted to human gene symbols, whatever the organism studied; row order is not kept.

Column: 404_2017_Article_4563.nxml--MMR_genes
Caption: correlation with clinical stages (Table 2), pathological grades (Table 3) and TP53 mutation (Table **4**)  Correlation of MMR gene expression level with overall survival in ovarian cancer patients with different TP53 mutation statusMSH2NoMSH3MSH6MLH1MLH3PMS1PMS2
Genes (7): MLH1, MLH3, MSH2, MSH3, MSH6, PMS1, PMS2
